Paper: PMC6361224
Source: Rummagene, which extracts columns of genes from supplementary tables. Genes are given as human symbols even where the study used another organism, and not in the table's order.

Column: ijn-14-865.nxml--Experimental_group
Caption: to the oophorectomy protocol.24–26 After this period, the rats were divided into 12 groups (**Table 1**)  Distribution of groups of animals and evaluation periods after implantationG1G2G3G4G5G6G7G8G9G10G11G12
Genes (7): C6orf47, MSH5, GPANK1, PRB3, CLIC1, WHR1, BAG6
